Paper: PMC6454055
Gene lists read by software from the paper's tables and supplementary files (Rummagene). Names were converted to human gene symbols, whatever the organism studied; row order is not kept.

Column: fgene-10-00300.nxml--Gene
Caption: and HOX gene cluster and reproduction (BMPR-IB) across the five native Chinese sheep populations (**Table 1**)  Summary of major candidate regions identified from the 150-kb windowed heterozygosity (HP) and fixation index (FST) values for each breed comparison (see Supplementary Tables S9–S27 for summary values of all candidate genes)PDE6BPANK2GMDS/FOXC1TBMPR-IBRXFP2HOX gene clusterCYP17MSRB3DNAJB5
Genes (7): MSRB3, DNAJB5, TBXT, PANK2, CYP17A1, PDE6B, RXFP2
